Paper: PMC3938679 (part 1 of 2)
Gene lists read by software from the paper's tables and supplementary files (Rummagene). Names were converted to human gene symbols, whatever the organism studied; row order is not kept.

Column: pone.0090284.s007.pdf-0-SYMBOL
Caption: RHE, IL-17 induced the expression of many more genes (641 probe-sets, representing 490 DEGs) (**Table S1**)  Differentially expressed genes in IL-17-treated keratinocytes and/or RHE and/or fibroblasts. (PDF)  Click here for additional data file
Genes (83): EPN3 IL23A KLK13 FOSB CHAC1 SLC11A2 CEBPA NOD2 TCP11L2 HPSE IL11 TREX2 KRT75 ADAP2 RNASE7 SOX7 ATP12A LIF S100A7A IL1B ACP3 ADRB1 CHI3L2 NCF2 FAM181B NFKBIZ ZDHHC21 TGM3 SLC26A9 IL36G HBEGF HR CLDN17 PRR9 CSGALNACT1 OVOL1 NWD2 SLC35E4 DEFB4A DSCAM NAV3 NDRG2 PMFBP1 NDP SPRR4 HYAL4 RNASE1 SLCO4A1 SOST SLC28A3 IL19 FAXDC2 GM2A CD177 TRPM8 BMP2 LIPG CYB5R2 IL1A C15orf62 IL36B LRG1 XK FBXO45 SERPINB4 SLC6A14 PLIN5 EXPH5 CDH26 KRT24 FCHSD1 ST8SIA4 TGFA CSF3 PRDM1 ATP1B1 PIPOX FAM3D PGCKA1 MPHOSPH6 ZC3H12A XDH S100A12

Column: pone.0090284.s007.pdf-1-NA
Genes (101): EPOP FBXO45 RABGGTA SERPINA1 USP53 TGFA TMEM154 HELLS ADAM8 AFAP1L2 SOWAHC KCND3 HR PRKCH ABCG1 ZDHHC13 TMEM171 BMP2 EPHX3 TLE3 CDYL TENM2 TBC1D12 GM2A SMPD1 SULT2B1 OCLN HBEGF WFDC5 TGM1 PLIN5 SPTLC2 C7orf57 PPIF KCNK10 RPS6KA4 FHDC1 IL36RN CDH4 TMC5 TMPRSS11D SEMA7A FRY GFOD2 TMEM40 MAP3K9 CNFN ZBED2 LYN DNAJA4 HMGCS1 FST SLC5A1 DOCK9 OVOL1 KLK6 GLUL PLCXD1 XK TMEM38A FCGBP RAPGEF5 GRHL3 GRHL1 PSG7 SQLE UPP1 NAV3 ROBO4 FAM43A BMAL2 B4GALNT3 METTL16 LDLR BDH1 HMOX2 RNASE7 XDH PI4K2A PLIN4 MPV17L EPN3 RIMS3 CLCN5 DAPP1 ANKRD22 LRRC20 HSPB8 WWTR1 EXPH5 PSG1 ACP3 CFLAR CCNE1 STEAP4 ARSF ITSN2 HSD17B2 KCNS1 HECTD1 ATP6V1C2

Column: pone.0090284.s007.pdf-2-STAT3
Genes (106): CHST2 PGLYRP4 SDR42E1 TTC39A HSPA8 CLCN5 SOX7 CARHSP1 TFRC N4BP1 MPRIP TLE3 SLC25A25 IDH3A CDC50B DLX3 GMPPB LRRC8B ATG13 KLK10 TNFRSF4 XK CDC25A DTL NLRX1 PTPN11 TEX101 SLC30A1 GLUL CAB39 SAV1 RRM2 SLC43A3 STK38L ZDHHC13 C1orf116 PSG4 DHCR7 SAMD8 LMTK2 SLC11A2 NSDHL LPIN2 TRIM62 SMPD1 SERPINB3 CDV3 FEM1B ODC1 SACK1D UGCG SPIRE1 CKAP4 SH3KBP1 KLF3 CFLAR SIAH2 GPR18 SHC1 KATNB1 KIF1B DCUN1D3 DLG3 DUSP16 FEZ1 ABHD17C MYO5B ERCC1 MAP2K3 KCTD11 CDCA5 USP38 ZDHHC21 PRMT5 JMY TSC22D1 USP6NL TMEM88 GPR68 ARHGEF37 PRKCH LYPD5 KRT80 HECTD1 RUSC2 PSME4 DNAJC5 ACOX1 SLC31A1 ALAS1 PTGES2 ADAM9 ITSN2 BMAL2 ADRB2 ZNF800 NAMPT CSRNP2 RELL2 MCMBP MPZL2 SHB OSBP2 TAOK1 TPM3 PSG6

Column: pone.0090284.s007.pdf-3-NA
Genes (117): ENSA S100P ENC1 ARF3 ATG7 SAT1 ATG4A PCSK6 ALDH1A3 TNFSF10 PSORS1C2 CWH43 SQSTM1 ZNF212 CRABP2 KCNJ2 PRMT5 PI3 TOMM20 IER3 VDR CXCL1 CORO1B CCL5 RFC3 CXCL6 PTPRR CCL20 S100A8 DPP4 PLK1 IL6 CH25H PDZK1IP1 KIF1B PAPPA RHCG PRDM1 SOCS1 PKN1 KRT23 TMEM132A PNPLA6 BEX1 GBA2 DNM1 ELN TNFAIP2 CHI3L1 RNF24 NAMPT THBS2 PAM16 CARS1 ACOX1 LGALSL IGFBP4 LCN2 STC1 QSOX2 PIK3CD CXCL3 S100A9 MAZ TFRC CXCL8 PPARD CES2 MAFF CYBA IRAK3 XK CYP1B1 TRIP10 MAP3K8 CLDN1 ITGB1BP1 TCIM GPNMB SLC4A2 ETV5 COL7A1 GRK6 COL5A3 PCGF1 CXCL5 SLC29A1 PPFIBP2 CDYL TUT7 DTL MYO1B C3 CXCL2 NMB BMP1 LRIG1 AGRN C1QTNF1 TYMP PIGV AMPD3 SVIL FGFR2 TYW1 KLK12 POU2F2 PTGS2 SLC25A12 SOD2 TRIO FJX1 CTPS1 RPS6KA5 S100A7 SEC23B SOD3

Column: pone.0090284.s007.pdf-4-PKMYT1
Genes (121): PLK4 CAVIN2 TUBGCP3 SHMT1 B3GALNT1 GINS4 PATZ1 CPVL NCAPH XK ARHGEF16 TIMM50 GRK6 CENPI HSF2BP TAF9B MCM10 HNRNPH3 MKI67 TCF7L2 PML ALDH1B1 ETS1 SP100 GNAL NPHP4 FBXL18 HSDL2 ART3 PTPRO CDH4 IL12RB2 TRIM17 STX11 COL4A6 ZNF551 NRG1 PTER AKAP1 RASSF9 DHRS2 SLC7A8 HSD17B1 NF2 KIF14 ATM FAR2 SKA1 NUBP2 ANO1 PAXIP1 DLK2 DEPDC1 GLDC MXD4 B4GALT1 LPAR2 SOCS6 OIP5 GTSE1 PCDH7 OGFR PARPBP GAL CFHR2 SAMD4A NR1H2 SELPLG CDC25C NUDT18 KLF6 MANEA CDT1 KITLG STAT2 MR1 SLC44A4 H4C3 TYMP ABCG2 HLA-DQB1 HLA-DRB4 LTBP3 H4C8 FBXL15 B4GALT6 PRMT2IP CCDC134 CCNE2 NCR2 SLC35C1 PHTF2 SLC7A11 SERINC3 SENP3 HSF2 ERCC6L CIDEB NCAPD3 SERPINB10 SYNJ2 SOCS1 ARTN SPEG TROAP SLC35D1 PDGFB IGFLR1 BRCA1 ABHD14A NUP62CL HOXA7 RRAD BRCA2 CCK TSPAN15 PDCD1LG2 ADGRL1 SYBU TMEM97 MED13L

Column: pone.0090284.s007.pdf-5-EHBP1L1
Genes (127): UTRN ENOX1 PIP5K1A GALK1 DBT OLR1 CSNK1G2 TBC1D5 PAPSS2 SSX2IP CLIC2 TAF6L MCAM NGF CCDC81 B3GNT2 XK PIAS3 HLX MBNL2 LMOD1 BMP4 CDK17 TRMT2B TLR4 FRY HSD17B6 UNC93B1 GABBR2 PCLO GNL3L TAP2 SGPP1 FLI1 SMCO4 TRABD MXD4 ZNF22 NLGN1 ITGA4 EEA1 FAM107A CDH2 LMAN1 MARK2 PLCB1 UCP2 WFDC1 FOSL2 NKX3-1 S1PR1 EHBP1L1 SMAD3 EXOC5 CLCN7 KCTD20 LZTS1 CREBZF EPAS1 IL7 MRPS12 PRSS12 HIPK3 YTHDC2 G3BP2 PAWR AKT2 FNDC3A CNN1 ROCK2 ATP2B4 SIX1 NR2F6 LPIN1 MED16 GREM2 PLCB4 ITGA7 LIMS2 TRIM23 ASPH CCDC28B CX3CL1 BET1L SLC4A7 KITLG TRPV2 NAB1 GULP1 GFRA1 FBXW11 WSB2 SKP2 NF1 SLAMF8 ACOT8 FICD THOP1 RAB6A TMEM160 RNFT1 TGFBR1 PCDH9 OLFM4 FGF1 CD7 SOS1 ORAI2 SCYL2 SH2B2 MET SLC1A1 SRSF1 PITX1 TMEM259 ANGPT1 KCNK2 PCDH8 MLLT10 GNA13 RB1 IL27RA L1CAM HHEX ZNF512B GPER1 CSF1

Column: pone.0090284.s007.pdf-6-SLC39A9
Genes (118): UGCG PPP2R5B NRG1 RRM2 HS3ST1 TICAM1 BRIP1 KLK10 FZD10 LYN KRT34 AKR1C3 CLIC3 MAP3K9 SERPINB1 KIF20A SPRY4 ATP13A3 ARK2N KDM6B CYP3A5 EDC3 CALM1 MAOA CRCT1 ALOXE3 PHLDA2 USP13 ARG2 TANK CAMSAP2 SMURF1 SORL1 TSC22D2 PICALM RC3H2 PHACTR4 SH3PXD2A DUSP1 SIKE1 LRRN3 GNA15 TOR1AIP1 PPIF MAPK7 IL22RA1 RNF39 UBE2H CYP26B1 BUB1 ACAD8 TOP2A PPARD CIT ULBP2 NRIP1 RANBP9 EGR3 RPS6KA5 DLG1 CCL7 EDNRA ABCA12 CITED2 TGM2 XK ARHGAP25 DOCK6 PCDH1 ACOT7 ARG1 ISG20 INSIG1 MMP10 OSMR DSG3 FUT1 ABCG1 MYO1B CEACAM1 OASL CUEDC1 PTPN11 PRKCI EREG GAREM1 EDEM3 ZNF770 FUT3 ZNF426 GAB1 CEACAM6 CBLC PTPN12 PLA2G3 BTBD7 STK38L EGR1 BATF3 PLAUR ALOX12 RBM47 POLQ FEM1B SOX9 CFLAR AURKB PRSS8 PRSS3 PLAGL2 ALOX12B EHD1 INHBA PDZD2 EDN1 KLF4 TGFA WNT7A

Column: pone.0090284.s007.pdf-7-MYO1E
Genes (128): CEACAM1 NASP MAST4 SHCBP1 SBNO2 RAP2A ZNF710 PI4K2A FUT2 KATNB1 GOLIM4 HJURP ENSA SLC22A4 CD47 PSMD11 MGRN1 SLC5A3 AKR1C2 PLCL2 SLC2A6 SPC25 SENP5 WWC1 GINS2 TCOF1 MKI67 H2BC21 TOE1 PDAP1 IL4R KCNK1 ZNF394 PIM1 LINS1 ITSN2 TMED2 DDI2 DCBLD2 MAP7D1 EHD1 SERPINB3 GLCE PAFAH1B1 G3BP1 NCAPG CD274 SH3GL1 SLAMF7 BIRC5 NRP2 RNF19B SOCS3 DHRS1 NFKB2 TNFAIP6 TMCC1 CPM KAT2B LYN RNASEH1 PROCR MCM2 ABCC1 CDK1 VRK1 ZNF652 DLGAP4 CEBPG BAZ2A MFHAS1 FEN1 LIG3 TLK1 RGS5 KRT33A PTPN2 ASF1B ADGRL2 PBK MN1 TLR2 TBC1D12 MFSD6 MED13 TPX2 LRP8 EFCAB14 KIF4A SERPINB9 CYP27B1 NECTIN2 ASPM PVR CAMSAP2 INSIG1 JUNB CFLAR TOP1 TUBG1 NFKBIA KIF18B MANSC1 HSPA13 ARIH1 NDC80 MAFF AJAP1 PRC1 KDM7A GTPBP1 UBE2H XK BLM TMOD3 PLCG2 PLAUR TRIP13 IL1R2 MTF1 TIPRL CDA SC5D DNAJB12 MRPS12 CCN1 SLC2A9 SRM

Column: pone.0090284.s007.pdf-8-ZFR
Genes (127): ZBTB43 ZMYND8 RRM1 ITCH VWA5A VPS37B H2AZ2 RANBP2 NTM MCM3 RIT1 PI4K2A PNPO CENPN SLC38A1 ADAM12 LMAN1 GABRE SLC23A2 PAK6 TMEM177 RNASEH2A SEMA3C CCL2 SKIL SPEN STAT3 APC FASTKD4 AKR1C1 GRAMD2B ALG13 PDLIM5 STYK1 TPM4 SRPK1 TNFAIP1 RFWD3 MBNL1 SUV39H1 HLA-E CDC20 FEN1 BUB1 AQR PPP1R15A KCTD15 CDK2 ELOVL4 ATP10B SH2B3 PAPOLA VIPR1 IPO4 PTPN11 DLGAP4 CNIH3 LSM12 ADISSP TRIM16 BCL2L1 CCDC85C BCL3 CREB1 MFAP3L CCNF DOCK9 ENC1 ME1 GMIP DNAJA1 GCAT USP34 BICD2 ADAMTSL4 CLIP4 EGLN3 STARD5 RAB27B UBE2C CLN6 IL1R2 PTPN12 IPPK VSNL1 GALNT6 XK SMURF1 RAB27A STX11 RALB G6PC3 MED8 QPCT ETV4 CDCP1 KIF2C PALLD G0S2 PLXNA2 MKI67 LDLRAP1 TTK SORT1 BARD1 GPX3 HOMER1 PDLIM7 FAM131A DYSF SUSD6 PLAGL2 FOSL1 ZNF750 EPS8L1 PLEKHA1 BUB1B MCM4 RAB31 LGALS8 ATXN1 EIF1 EXO1 NUDT4 CDC6 N4BP1 ARHGAP11A

Column: pone.0090284.s007.pdf-9-MICAL2
Genes (129): PXDN DLGAP5 MPHOSPH6 PRKAR2A BCL11A KCTD14 STX17 KLF7 CEP72 NRBF2 SFT2D2 KIF18A RSAD1 BCR SPHK1 CPD ZNF35 CARS1 PSENEN ADRM1 CXXC1 MLX TNIP1 CEP112 GALNT1 XK CCL8 FLVCR2 STS PLAUR DDX19A DLG1 PPP1R12A NTMT1 ST3GAL5 H2AC25 BOK SLC19A1 PLK4 AGO2 MIS18A SIRPA YY1 SRA1 PDLIM4 AP1S2 UBE4B TAB2 MALT1 KIF11 ENTPD7 DESI1 CHAF1A DKC1 RBP1 SLC7A6 LARP4 EFCAB14 MFAP3 GLIPR1 TEAD4 MED27 SPRR3 TMCC1 JMJD8 SDF2L1 NUSAP1 COL8A1 EPS8L1 NR2C2 TRIM25 ELP6 SYMPK NT5E CSNK1A1 FOSL2 TRIB2 DSC2 PLEK2 TANK TTC3 CALML5 ST14 HDAC9 TAOK3 PTHLH ATXN7 RCC1 EDEM1 RNGTT LRRN3 MDC1 CYTH1 CUX1 DYNC1LI2 KPNA2 NAPA ZFP36 PID1 SLC43A3 STX5 SORL1 EDNRA ARF3 SLC7A8 TOP2A DHCR7 MTPAP ELF3 KIAA0040 HCAR3 LARP4B SLC52A3 MAX HOXC13 RAB27A GABPA AURKA CRYBG2 ADAM10 MICAL2 RANGAP1 AVPI1 TFDP1 CRYAB AKR1C2 FUT8 ATAD2 STAP2

Column: pone.0090284.s007.pdf-10-ZFR
Genes (130): DOT1L NCAPG2 DHX30 KCTD5 ABHD5 TCF7L2 RGS5 MCM4 ATRN PRKDC VGLL4 TNFRSF25 LARS2 LGMN BAK1 SH3BP2 ZNF24 RRS1 IREB2 HNRNPD MED28 EPS8L1 CUL3 ATP2B1 FANCI GSAP MID2 CPNE3 PRPS1 DNAJB9 KCNS3 TP53BP2 DNAJC1 ARIH1 GCDH NUCKS1 GRB2 FZD5 GID4 SEC24A GPR107 TOP1 TMEM158 GLA TMSB15A DENND2B CHAF1B USP3 CASK MFN1 SHROOM2 CPSF6 KCTD14 ITCH COL7A1 PMAIP1 E2F8 ARNT2 AURKA GLIPR1 MTG1 PAFAH1B1 PHGDH SLC26A2 TEAD4 UBXN7 ABCC1 PPP4R3A GPD2 ADARB1 DARS2 AK1 KCNAB1 U2AF2 KLF10 PANX1 TIMELESS ZWILCH TRIB1 XK DTYMK PPP1R15A USP1 LAMC2 GINS3 CCNB1 PTP4A1 DEFB1 DDA1 TFAP2A SPATS2L GFPT2 CDK1 EGFR BCL7A FOSL2 TPR NRIP1 DAAM1 KCNJ15 HMBS PDPN PCNX2 DNAJA1 ITPKC GNE STYK1 CCNB2 FOLR1 PDLIM4 SLC7A6 SMC4 WARS1 TSSC4 GLS CLDN7 RAB31 MOB1A GSPT1 MMACHC AKR1C1 FLNB NBN IFNGR1 PIMREG CENPF SQOR SIK3 GIT2 HLA-E

Column: pone.0090284.s007.pdf-11-TAGLN
Genes (129): SEL1L CD320 AFF4 FHOD3 GOSR2 NOLC1 POLD2 ADGRA3 SEMA4D IQGAP1 ABRAXAS2 DPY19L1 HSPA9 NSD2 BLNK SERPINB2 DENND1A AUNIP EIF2AK1 FAM20B TRAF3 VSNL1 ZSWIM8 OXSR1 DHRS7B GNAQ CCN1 ARID1A RECQL4 ACKR3 NSFL1C BRD3 TNFAIP6 B9D1 MCM7 SEC23A PIP5K1A RAD9A PRRC2C LMNB1 GARRE1 RFC3 ORC6 EIF2B3 SUGP2 DAG1 ATXN7 RRAD HMMR PKP4 LARS1 RNF41 PPRC1 EVA1C RBBP8 KRT31 RAD51 CEMIP ADGRE2 MYO6 DOCK4 WNT5A ATOSB SLC8B1 CHD1 XK ID1 COL4A1 GSAP BRD4 CEP55 HSPA13 SULT1E1 ARHGEF4 CPD NETO2 IL13RA1 TINF2 CEP170B GPSM2 AMIGO2 CENPE PLK4 PML AKAP1 UNKL FBXL5 SLC1A4 TPCN1 WRAP53 CALCOCO1 WDR45 DENND3 DDX11 ARFGEF1 FKBP14 PALLD CYB5R1 CALM1 DHFR RHBDF2 PIEZO1 CANT1 SAT1 RMND5A MYO1B CREB1 RPS6KB2 GTPBP2 GSTM3 TUSC3 ARSJ DDX28 MOAP1 JAG1 APOOL NRP1 ZMYND8 CLIP1 RAD23A DKC1 NAPA TRAK1 CAP2 BNIP3L RBFA CHIC2 DICER1 SIGMAR1

Column: pone.0090284.s007.pdf-12-CAD
Genes (131): SPRING1 RPS6KA2 EIF4E LIG4 SUB1 POLA2 CDCA3 LARP1 EGR1 TNIP2 SNX16 NCAPG MAP4K5 MCTP2 UBN1 CHAF1A B3GNT3 UBAP2L IKBKE YJU2 GLIPR1 PITPNA SMARCA4 BCR KIF23 SBNO2 SLC46A3 ARHGEF28 APOBEC3B KLHL36 YIPF6 TUBD1 TTC3 NFYA NUP188 NTHL1 DRAP1 RMND5A C2CD2 KLF6 AKAP12 SCG5 GNB5 NOTCH2 CEBPD SLC33A1 KLF4 TUFT1 CDK2AP2 CREB3L2 COL4A2 DHRS7 PLD2 CDC42 ATP6V1B2 DGCR8 UBE4B NEDD4L SLC29A2 MYO6 POLD4 NUMB PLBD1 ST14 SPAG9 GINS3 CLDN4 SSRP1 CALU CANX IVD DDX3X NBN SNRNP40 PDE8A DLGAP4 LRP4 PURB URB1 KIF22 MMP14 RNF25 EDEM3 SZRD1 INAVA TM4SF1 CADM1 TRAF6 ESF1 ZNF91 TNFRSF1B RIPK2 WARS1 BIN1 SPTLC1 NEIL3 XK POLRMT AURKAIP1 GGCT STXBP1 SPRED2 SCLY RAP1GAP2 CHST11 AIFM1 SENP3 PAPPA LCMT1 UTP20 FIRRM XPO7 RPAIN JUP RANGRF UCK2 GLT8D2 ARHGEF5 RPL28 TNFRSF25 BBLN WDR46 YLPM1 XYLT1 CBR3 ADNP2 SIRPA SOX9 CAB39 RPS6KB1 FDX2

Column: pone.0090284.s007.pdf-13-ATAD2B
Genes (129): PPP3R1 MREG TBX3 LGALS8 EIF5B MCM7 GCH1 DLG1 CYP3A5 FAM120A RORA TUBGCP5 CAMSAP2 GBP5 HNRNPUL1 SYMPK ETS2 LRP10 NFKB2 CDH13 STX4 NT5C2 PAK1IP1 PTP4A1 ACACA FKBP1A NUAK1 CCNL1 MAN1A2 DUSP14 SOCS6 H1-0 GABPB1 GALNT1 SLC7A5 HSPA4L CTSO IDE GLS ZNF654 ERF PDIA4 ITPK1 RAD51AP1 TTC12 ARTN CA12 HMGB3 WNT5A METAP2 EPAS1 CLCF1 KIF20B SLC2A3 LRRFIP2 PXDN BIRC3 MAP3K7CL IL13RA2 VEGFC RNASEH2B NDST2 WSB1 DNAJC10 PPP1R10 ATRN PLEKHF1 PCDH7 ACY1 METTL1 GNS SMARCA4 TNFAIP3 SLC12A4 PCYT1A NCBP2 ZNF785 MAFB XK NLE1 SLC1A4 CDC45 NF2 SMC1A DOCK10 SPDL1 KIAA0513 PAWR NOP56 MFAP5 APPL2 HERPUD1 CHMP6 RIPK2 DDX17 TRIM23 MCM5 RRBP1 H2AZ2 WDR74 SLC25A11 TRAP1 CEP170 CFLAR SEMA3F NT5DC2 WIPF2 SLC36A1 LARP1 C11orf24 LYPD3 SIK3 CHD8 PRRG4 WDHD1 PCIF1 RPS28 SLAMF7 MCM6 UGGT2 ELK4 ERMP1 GOLM1 UBIAD1 LARS2 PTPN2 RIOX1 TOR4A STIMATE

Column: pone.0090284.s007.pdf-14-DOLK
Genes (131): APOO PKP1 KNTC1 TAF4 SAT1 WWP2 MAPKBP1 DHFR PA2G4 WDR48 ETV5 BACH1 SALL1 SINHCAF LAS1L CCNA2 PIK3IP1 TMX1 IL6ST SERPINB7 LRRC1 GNL3 MRTO4 PTHLH PDZRN3 BLZF1 CDK19 HMGA2 MCM5 RCAN1 PTGIR POLR1G NF2 RBM12 CHMP1B PINK1 TRMT2A DCPS IRF3 RAD50 NUBP1 NAMPT ITGB6 SNAPC1 LGALS8 HERC4 HNRNPA3 USE1 MST1R IL13RA1 SYNJ2 CDKN3 TRAPPC3 ZNF672 ABLIM1 MFN1 TMEM97 SV2A HSP90B1 AGPAT5 TMEM127 DSCC1 OGFR MT1M AMPD2 EIF3B CDC6 NSFL1C LONP1 CITED2 IFNAR2 UXS1 DAG1 QKI SCD AP5Z1 SLC4A7 HNRNPA1 CAMSAP1 DERL1 SLC25A32 MRAS SLC48A1 GINS1 CBFB EXOC7 PTGS1 ANTXR1 DKC1 CAP2 MAP4K5 CACNA1A XK METTL8 CYB561 IDE TUG1 HNRNPL PRRC2C CANT1 CD58 PPFIA1 CHAF1A PLPPR4 PCLAF KCNJ15 SLC30A5 CSRNP2 RAB4A SHOX ZNF215 XIAP ATM IPO5 FER HLA-E TBC1D9 EEF1E1 WBP11 FADS1 GPR153 ATP1B3 PML NFYA SLC15A3 KLF9 TMF1 NKIRAS2 EXOC2 TNC PRIM1

Column: pone.0090284.s007.pdf-15-AP1AR
Genes (127): NMT1 STAT6 CLCC1 GRB14 CD40 SPRY2 SMC3 SMARCC1 MLEC FAM86B1 SSRP1 XPO4 DHTKD1 MED14 TEX30 BUB3 OGFR JAK2 TULP4 NF2 TRIM23 IARS1 BLZF1 PCDH7 EMC1 DHFR PABPN1 WDR45 CD74 PAFAH1B1 RAB4B NIPBL NAGK TNPO2 MRPS2 SLC25A16 DIS3 JMJD6 PPME1 SCAP USP11 SMAD7 FANCG CTSC FARSA HSD11B1 RUBCN BCL11A TAPBP PSMA4 NFIB INPP1 TNFRSF25 MAMLD1 PLIN3 ACVR2A CTAGE9 IL6ST TSC22D2 RHOF TM4SF1 NUP58 PDE4DIP CA12 NUCB2 SCLY SIAH1 BAG5 ANKLE2 TLN1 CDCA4 CLK3 IL1RAP LSM5 BCAR3 PDPN ARL5A C3orf52 NUCB1 NCAPD2 FLNB POLE2 PTPN11 GRAMD4 KARS1 RNF41 HP1BP3 SLC1A4 IFI16 CFAP298 RNF146 XK SLC3A2 TTI2 MFAP3 ANPEP CELSR2 POLD1 SNCA ZWINT GLRX5 CTSS PMVK PLTP NUFIP1 PREPL ADAM10 ZFAND3 TMEM50A LGALS8 GART JOSD1 OBSL1 FANCI PUS1 ASNS GOLGA4 CALD1 MCM4 NDUFAF4 SPTBN1 ERI3 ACD APP TNPO3 ALDH6A1 MSH6

Column: pone.0090284.s007.pdf-16-ARHGEF2
Genes (131): POLR3K GLS MFNG APBB2 NAP1L1 JAG1 TTI1 COL16A1 MOSPD1 TGIF2 PRMT2IP RELB LSR PPAT CLIC4 COQ10B MACROH2A1 LMNA TIMM8A DCAF8 HK2 WIPF2 CSTF1 RTL10 EXOSC2 MAP2 MRPL2 STOM PLOD2 BTN2A2 DHFR GPSM2 POLE IFT122 ZHX3 NAB1 SRSF6 TPM4 MYG1 ACYP1 CDC40 SLC31A2 FAM168B PSKH1 CKS1B NEK2 ANKRD13D GORASP2 PNN PSD4 FYN DDX23 PRPF19 RNGTT CENPA COX11 TWF1 RYBP PIGN VPS16 SNU13 PSMA5 ZNF114 XPOT FBXO5 DHRS11 FERMT2 POGLUT1 RRM1 PDE4B RNF24 AQP3 PALM2AKAP2 PCLAF FRAT2 SIN3B TM4SF1 DCP1A RANBP2 CNOT9 CEBPD ETV7 KPNA1 IRF6 RELA RRP12 GAS2L1 CELF1 RIPK1 MFSD12 CLINT1 LRP12 CNOT1 TESK2 SRPRB NEMP1 AFG3L2 SIRT6 PCYT2 STX6 PFAS SLC16A3 THG1L PSMA6 STK10 MTFR1 SEPHS1 CSE1L KNOP1 CCDC137 CENPF CDCA8 PTCD3 EEF1D LY6G6C ABCE1 DOP1A SLC20A1 DPH2 TMEM161A DDX11 GPS1 TYRO3 PLCL2 XK IVNS1ABP ZBED4 CELSR2 ZBTB35 MPHOSPH9 ZNF516

Column: pone.0090284.s007.pdf-17-GEMIN4
Genes (126): CREB1 CASK SF3B1 BRCA1 PDE4B H2AX SLC6A15 WEE1 ZFYVE26 UMPS CYREN ERLIN1 SEH1L CRISPLD2 ENTPD4 HSPA9 BEX4 FKBP1B RABEPK CHD3 FGF1 THBS1 SEPHS1 PRKDC EXOC7 TIPIN FAM216A SLC35A4 TXNDC5 DDX23 CFAP20 SPINK5 CENPI TNFRSF21 STOM PIAS1 SCARB2 EDEM2 XK HYI DLG5 PJA1 GYS1 SART3 TPST2 KLHDC10 NIT1 BCS1L MEPCE NDUFA6 SETD2 PRRX1 EIF1AX BRD1 RCN2 MAX RAB31 CD40 PSEN1 PDLIM4 HADH SIAH1 ST6GAL1 RABEP2 PSAT1 CCNG2 FUCA1 TTLL12 PPP1CB SLC5A6 TKT SEL1L G6PC3 ATR PBRM1 UBXN7 BAG2 CDC25B RFC4 CLASP2 DAPK3 LRPPRC ARNT PUS7 ATP2B1 OGFR TNFRSF25 BAZ1A KPNA1 TTLL4 POLA1 PLA2G7 CHSY1 LAPTM4B UBE2O GSDMD CTSB KDM4B B4GALT5 DIPK1A RFC5 IPO5 CSE1L CCDC88C GEMIN4 ACTG2 APLP2 RAB23 ZNF318 TCF4 WDR55 CD83 EMP1 LMF2 CHEK2 SUGP2 SOS1 CEP57 RPA1 PURA NABP1 P2RX4 LIMK1 TNIP2 TUBB2A PMAIP1

Column: pone.0090284.s007.pdf-18-NRP2
Genes (129): CEBPD ENOSF1 JAG1 ABCE1 RBMS2 BZW2 SERINC5 SLC25A4 GIMAP2 MAP1S PAX8 ZMYND11 PFKP NXT1 ORAI2 USP34 TNFAIP1 INO80B STK3 RBFOX2 TRAF1 ERGIC2 WRN PALLD NME7 EVI5 STEAP1 XK WWTR1 IMP3 SS18L1 MAGT1 TKT APC FOXO1 GUK1 ELAC2 ATP11B TLK2 UBQLN2 CCDC85B SCARB1 WASF3 TAP2 GALNT10 ALG3 PSMC3IP PSD3 FXN IPO7 SH3BP2 NR3C1 ZBTB35 MTDH TXNRD1 NDUFA9 FYN ABAT ORC5 ECT2 SMC4 ACP2 ANKRD12 SIRT7 FKBP1A NPRL3 RALGAPA1 CREB3 FHOD1 NF2 PLXNA1 TPM2 ERO1A CTNNB1 FZD3 XPO7 KLHL9 BDKRB1 KRT19 BTG1 RALB OGFOD1 SETX B4GALT1 MTAP MTMR9 SYNJ2 SLC35F2 KDM3A QSOX1 ANAPC1 ANXA7 SEC63 DENND2D SCPEP1 WSB1 ZNF114 RYBP ME2 PRKD2 HNRNPA0 URI1 NPEPPS ORMDL2 QKI IVNS1ABP PAK2 C8orf82 CD47 ASB1 PRPF4 ARFGEF1 WDR43 PGAP2 PHTF2 ADSL MLX GALNT7 GTF2B NSFL1C NCAPH2 DNAAF5 SF3B1 RHOB MSH6 NABP2 XAF1 TTC3 MAP7D3

Column: pone.0090284.s007.pdf-19-MDC1
Genes (124): NUP160 EPPK1 TGFBR2 COA7 CDH11 SLC17A5 PKP4 ARG2 SDC1 RPUSD2 EOGT ZNF814 ANP32E ANXA11 MYO9B SMAD3 BCL11B CSE1L SOX4 BRD3 ARPC4 MAT2A PARD3 EMP2 FMR1 RRP15 GART EIF4B WDR3 FECH CTDSP2 FADS1 GRSF1 COG5 SEMA3F KIAA0232 CISH TRAK2 HSP90B1 NPM3 RNMT RELA EXT1 HK2 FAH NBEAL2 PFKM MED22 E2F3 MIEF1 PON2 GADD45B TMEM41B PDCD2 IL32 COPS2 SH3TC1 ATP2A2 HACD3 BSPRY CCN2 RB1CC1 FAHD2A R3HCC1 EIF3A PTGES ADAT1 NDRG1 PDP1 ELOVL5 TDG PTAFR TNPO2 FBXL5 ASMTL MTMR14 NAP1L1 VPS13A RRP1B CAV2 GGA3 S100A13 CBX5 ZHX2 SLC7A8 GUK1 CLIP1 ETFB GPN3 SLC16A1 MED16 GALNT3 PNN UBXN4 ACP5 MAD2L1 RBM15 TSPYL4 POSTN FAM20B SGPL1 XK TFPT KPNA1 FASTKD1 ICAM2 UBE4B FAT1 NRP1 APOL6 DICER1 DZIP1 GGA1 HK1 FOXN3 NBN MTURN RBL1 HILPDA EML6 LIN37 PAOX ATOSB CD40

Column: pone.0090284.s007.pdf-20-TMPO
Genes (126): NT5DC3 INTS6 BIN1 CCL5 RALGAPA1 NFRKB SLC2A3 RHOQ DSN1 RPGRIP1L MYO6 FSTL4 MED15 CASP10 PML MORC3 ZMIZ2 INPP5D ZNF45 LGALS3BP MSX1 SECISBP2L XK MICAL3 KLHDC10 RASAL2 CCNE2 NEMP1 MMP1 SLC48A1 CUL5 IDO1 ACSL5 CYLD TCERG1 FAAP100 STOML1 ZMYND11 GBP4 HLA-DRA STXBP6 COQ6 IL12RB1 THBS1 DOK4 CA12 RPL37A CORO1B CXCL9 PHF20 CXCL11 FHL1 SUPT16H ZFR HERC2 HS3ST3A1 RAB25 SRPK2 SUN2 PCNX1 BCLAF1 AZGP1 CIITA ICAM1 MAP3K7 SLC25A22 IPO5 IGSF3 TOPORS CEP170 NID1 PRKAA1 RFC5 CPNE1 PANK3 SLC5A3 SIRT1 MCAT PBLD SGCB SNX11 POP7 ARFGAP3 ADGRG6 NINJ1 CHEK1 EIF4B GBP5 HLA-DMB HLA-DPA1 SOX4 PRRC1 BAZ1B POLM MMP25 ALDH6A1 PGK1 GPC1 STX19 CD58 PTGES DXO NPAS2 LPGAT1 OTUD4 POLR1C PDXK PLEKHM2 RAB27A MRPL9 SLC25A17 APIP ZNF354A CDK4 NUBPL CD74 NAB1 TBC1D16 ZFYVE26 ACTR3B EPM2AIP1 APPBP2 FERRY3 ZNF365 TM2D1 BCAT2
